Source: Rummagene, which extracts columns of genes from supplementary tables. Genes are given as human symbols even where the study used another organism, and not in the table's order.

Genes (8): F5, ATP5PF, F10, F7, F9, F8, F3, F2
Column: biomimetics-09-00215.nxml-Table_5-Func_No

Paper: PMC11047905
